Gene lists read by software from the paper's tables and supplementary files (Rummagene). Names were converted to human gene symbols, whatever the organism studied; row order is not kept.

Genes (49): KDR, NR1I2, MAPK14, PYGM, ALOX5, ESR1, STAT1, TNFSF15, F7, NCOA1, SLC6A4, HMOX1, CYP3A4, BCL2, AHR, VCAM1, GSK3B, SELE, PTGS1, PGR, NR3C2, CHEK1, NOS2, PRSS1, PTGS2, ICAM1, CYP1A1, RELA, NCOA2, INSR, JUN, GSTP1, PPARG, MAPK8, SCN5A, AR, ACHE, RXRA, IKBKB, CYP1A2, BAX, CCNA2, ADRB2, SLC6A2, AKT1, CYP1B1, MMP1, CASP3, SLC2A4
Column: mmc1.docx-0-Gene_Symbol

Genes (49): IL6, AKR1B1, CASP8, SLC6A3, MDM2, IFNG, DIO1, RB1, ODC1, SOD1, CD40LG, TYR, IL4, EGFR, RXRB, BIRC5, MET, CDKN1A, FOS, CASP9, DRD5, GSTM1, ERBB2, RAF1, MMP3, MMP2, IL2, DRD2, CCND1, BCL2L1, POR, SLPI, MCL1, EGF, MAPK1, ELK1, VEGFA, TOP1, TP63, CASP7, NFKBIA, TOP2A, IL10, PCNA, CCNB1, ESR2, MMP9, PLAU, APP
Column: mmc1.docx-0-Gene_Symbol_1

Genes (47): IRF1, PPARA, IL1A, PPARD, CAV1, NKX3-1, ERBB3, HSPB1, DUOX2, NQO1, XDH, CHUK, F3, E2F2, PARP1, MYC, NFE2L2, PLAT, CCL2, THBD, HK2, CRP, CXCL10, MPO, SPP1, PRKCB, E2F1, CDK4, TGFB1, IGFBP3, IL1B, SERPINE1, CDK2, CTSD, COL1A1, IGF2, HIF1A, ABCG2, PRKCA, RUNX2, NOS3, CHEK2, GJA1, RASSF1, DPP4, PON1, CXCL8
Column: mmc1.docx-0-Gene_Symbol_2

Paper: PMC12663004
